Paper: PMC8087817
Source: Rummagene, which extracts columns of genes from supplementary tables. Genes are given as human symbols even where the study used another organism, and not in the table's order.

Column: 41598_2021_89043_MOESM1_ESM.docx-1-Cytokine
Caption: and CD8 analyses. For the B cell study, cells were stained with FITC-anti-CD3 and PE-anti-CD**1**  Supplementary Information
Genes (7): IL4, IL10, IL2, IL13, IL1B, IL17A, IL6
